Paper: PMC12191521
Source: Rummagene, which extracts columns of genes from supplementary tables. Genes are given as human symbols even where the study used another organism, and not in the table's order.

Column: cimb-47-00439.nxml-Table_1-Gene_Name
Genes (10): GSK3B, CDK2, BCL2L1, PARP1, GAPDH, PTGS2, MMP9, CASP3, MAPK8, TP53
